Paper: PMC10196008
Gene lists read by software from the paper's tables and supplementary files (Rummagene). Names were converted to human gene symbols, whatever the organism studied; row order is not kept.

Column: fphar-14-1185380.nxml--Gene_symbol
Caption: the corresponding coefficients of the 14 BM genes according to the following formula (see **Table 1**)  Gene list and coefficientTENM3ADAMTS8ADAMTS6TINAGITGB4LAMB3TIMP1ITGA8COL7A1FBLN5COL4A3PAPLNSPARCL1ITGA2
Genes (14): ADAMTS6, ADAMTS8, COL4A3, COL7A1, FBLN5, ITGA2, ITGA8, ITGB4, LAMB3, PAPLN, SPARCL1, TENM3, TIMP1, TINAG
